Paper: PMC4344782
Source: Rummagene, which extracts columns of genes from supplementary tables. Genes are given as human symbols even where the study used another organism, and not in the table's order.

Column: 12864_2015_1262_MOESM11_ESM.xls-Primer_RT-PCR_and_DNA-finger_pr-Gene
Genes (12): CRIPTO, DPPA4, FGF4, GAD1, GAD2, GAPDH, GDF3, LEFTY1, LIN28A, NANOG, POU5F1, SOX2
